Paper: PMC10098144 (part 1 of 2)
Gene lists read by software from the paper's tables and supplementary files (Rummagene). Names were converted to human gene symbols, whatever the organism studied; row order is not kept.

Column: JEM_20230002_TableS3.xlsx-Blood_CD14_monocytes-GADD45G
Caption: yolk sac myeloid progenitors and human CD14+ blood monocytes, as well as cell cycle (**Table S3**)  shows gene signatures used in GSEA analysis  Click here for additional data file
Genes (183): ABHD5, ACSL1, AFF2, AGAP3, ALDH1A1, AMPD3, ANG, ANKRD33, APBB3, APLP2, AQP9, ARHGAP24, ASGR1, ATOH8, BLVRB, BNIP3L, BPI, BRSK1, BST1, CACNA2D4, CAMSAP2, CATSPER1, CCL8, CCNY, CCR1, CD14, CD163, CD36, CDA, CEBPD, CHST13, CKAP4, CLEC4D, CLEC4E, CLEC4G, CLEC5A, CMTM2, COLEC12, CPD, CREG1, CRISPLD2, CSF3R, CTSA, CTSK, CYP1B1, CYP27A1, DNAAF11, DPYD, DSC2, DYSF, ECHDC3, EEPD1, EIF4E3, ELANE, F13A1, F2RL1, F5, FAM13A, FBN2, FBXL5, FMO5, FOLR3, FRAT2, FXYD6, GCA, GK, GYPE, HK2, HMGB2, HOMER3, HP, HPSE, HTRA1, IER3, IGF2BP3, IL1RN, INPPL1, ITGAM, JAG1, KBTBD11, KCNE3, KCNJ15, KIAA0319L, LAMB2, LDLR, LIN7A, LONRF3, LPAR1, LRG1, MAPK13, ME1, MEGF9, MEI1, METTL9, MGST1, MLKL, MNDA, MPO, MSRB1, MT1F, MT1H, MTARC1, MTMR3, NFE2, NHS, NLRP12, NPL, NRG1, NSD3, NTSR1, NUAK2, OPLAH, PADI4, PCSK5, PDSS1, PELI2, PGD, PHF21A, PLA2G7, PLCB1, PLXDC2, PODXL, PPARGC1A, PROK2, PSRC1, PTAFR, PYGL, QPCT, QSOX1, RAB11FIP5, RAB27A, RBMS2, RCBTB2, RNASE2, RNASE4, RPGR, S100A12, S100A8, S100A9, S100P, S1PR3, SAT2, SCPEP1, SERPINB2, SGK1, SH3PXD2B, SHROOM1, SLC16A5, SLC22A15, SLC22A16, SLC22A4, SLC26A11, SLC2A3, SLC44A1, SLC46A2, SMARCD3, SPOCK1, ST6GALNAC3, STAB1, STX2, SYTL3, TAFA2, TALDO1, TDRD9, TMEM121B, TMEM158, TMEM186, TMEM205, TMEM71, TMEM91, TNFRSF9, TOM1, TPST1, TREM1, TSHZ3, USP15, VCAN, VEGFA, VNN2, VSTM1, VWF, WLS, ZNF20

Column: JEM_20230002_TableS3.xlsx-Tonsil_Tfh_cells-NOS1AP
Caption: yolk sac myeloid progenitors and human CD14+ blood monocytes, as well as cell cycle (**Table S3**)  shows gene signatures used in GSEA analysis  Click here for additional data file
Genes (1039): AACS, ABAT, ABCB11, ABCG1, ABHD12, ABHD17C, ABHD6, ABR, ABTB3, ACLY, ACO1, ACP2, ACSF3, ACTR1A, ACTR3C, ACTR5, ACY1, ADAM33, ADGRD1, ADPRH, ADSL, AGAP3, AGPAT2, AIFM2, AK2, AKAP13, AKIP1, AKR7A2, ALAS1, ALDH4A1, ALDH9A1, ALG1, ALKAL2, AMDHD1, AMFR, AMPD3, ANGPTL6, ANKRD13A, ANKRD13B, ANKRD34C, ANXA3, ANXA7, AP1S1, AP2M1, AP3S2, AP4M1, APLN, APLP2, APOB, ARF3, ARHGAP23, ARHGAP35, ARHGEF25, ARHGEF3, ARHGEF40, ARHGEF5, ARID3C, ARID5A, ARL3, ARMC9, ARMCX6, ARNT2, ARPC1A, ARSG, ARTN, ASB13, ASB4, ASCL2, ASL, ASPNAT, ASPRV1, ASRGL1, ASS1, ATF6B, ATG4B, ATOH8, ATOSB, ATOX1, ATP1B3, ATP5IF1, ATP6V0D1, ATP6V1B2, ATP6V1C2, ATP8A2, ATP9A, ATPAF1, AURKA, B3GAT1, BABAM2, BACC1, BAIAP3, BAK1, BATF, BBC3, BBLN, BCAN, BCAR1, BCAS3, BCKDK, BCL6, BCOR, BEND3, BEND7, BEST3, BFSP2, BGN, BIK, BLK, BLVRA, BMP6, BPIFB1, BRD3, BRK1, C16orf46, C19orf81, C1QL1, C1orf198, C1orf216, C1orf226, C1orf74, C22orf39, C6orf47, CA8, CACFD1, CACNA1C, CACNA1S, CAMK1, CAMK2N1, CAMK2N2, CAMSAP1, CARD6, CARHSP1, CASKIN2, CASP9, CAV1, CCDC159, CCDC32, CCDC74A, CCDC92, CCNI2, CCNJL, CD151, CD53, CD59, CD70, CD82, CD8B, CDH2, CDH24, CDK2AP1, CDK2AP2, CDYL2, CEBPA, CECR2, CELA2B, CENPN, CERS5, CES3, CFAP90, CHAF1A, CHCHD1, CHD4, CHFR, CHI3L2, CHKA, CHMP1A, CHMP2A, CHMP4A, CHPF, CHRNA5, CHST8, CKAP4, CKLF, CKS2, CLBA1, CLCN4, CLP1, CLPTM1, CLPTM1L, CLSTN3, CLTCL1, CMA1, CMAS, CMBL, CNIH3, CNKSR3, COL1A2, COL23A1, COL9A2, COMMD3, COMMD4, COMMD5, COPZ2, CORO1B, CORO1C, CORO2A, COTL1, COX10, COX15, COX5A, CPA4, CPM, CPT1A, CPT2, CPXM1, CREB3L4, CRTAP, CRYBA4, CRYBB1, CST3, CSTB, CSTPP1, CTNNA1, CTSA, CTSB, CTTN, CTXN1, CUEDC1, CUL7, CXCR5, CXXC5, CYFIP1, CYFIP2, CYREN, CYSTM1, DAB1, DAB2IP, DAG1, DAPK3, DBI, DCAF11, DCAF7, DCP1B, DCTN3, DCTN5, DCUN1D3, DDAH1, DDB1, DEAF1, DGKG, DHCR24, DHRS7, DHX32, DIRAS2, DMKN, DNAJB5, DNAJB6, DPAGT1, DPF2, DPP10, DPP3, DPYSL2, DTNBP1, DUSP18, DUSP23, DVL3, DYNLRB2, DYRK1B, DYSF, EBI3, ECEL1, ECHS1, ECI1, EFCAB11, ELAC1, ELAPOR1, ELMO1, ELMO2, ELOVL1, EMC9, EMID1, EML1, EML2, EMX1, ENDOV, ENO4, EPHB2, EPOP, EPS8L2, ERGIC1, ERICH5, ERMP1, ERN2, ESR2, ETNK2, ETV5, EVA1B, EVI5L, EXOC4, EXTL3, EZR, F11R, F2R, FAAH2, FAAP24, FABP5, FADS1, FADS2, FAF1, FAIM2, FAM110A, FAM117A, FAM167A, FAM3B, FAM43A, FAM53B, FAM78B, FARP1, FBLN7, FBXO10, FBXO27, FBXO31, FBXO34, FDPS, FGF13, FHL3, FILIP1L, FKBP5, FOXC1, FOXF1, FOXP4, FRMPD1, FUT1, FUT8, FXR2, FZD2, FZD5, G6PC3, GAB2, GABBR2, GALE, GALNT10, GALNT16, GALNT2, GAPDH, GART, GAS1, GBA1, GBA2, GDF7, GFRA4, GID8, GIT1, GJB6, GJD3, GLB1, GLB1L2, GLMP, GLRX3, GNAS, GNG4, GNG5, GOT1, GPAA1, GPR101, GPR108, GPR137, GPR137B, GPR153, GPR176, GPRIN1, GPT2, GPX1, GRID1, GRIP2, GRM4, GSDME, GSR, GYG1, GYS1, H1-0, H2AZ1, HAL, HARBI1, HASPIN, HDAC4, HDAC7, HDAC8, HDGFL2, HECTD4, HERPUD1, HES1, HES6, HEY1, HIF1AN, HIP1, HK1, HLA-A, HLCS, HMCES, HMGB3, HMGCL, HMOX1, HNRNPAB, HNRNPL, HOXA1, HPCAL1, HSD11B2, HTRA2, HTRA3, HYOU1, ICMT, ID3, IER5L, IFFO2, IFNAR2, IFT27, IGF2BP2, IGSF3, IKBKE, IKZF3, IL12B, IL2RB, IL4, IL6R, ILK, ILRUN, INA, INHBB, INKA2, INO80B, INO80C, INPP1, INPP5B, INPPL1, INSIG1, INSM1, IP6K2, IQCE, IRAG1, IRF5, IRX3, IST1, ITGA3, ITGAL, ITPK1, ITPKB, ITPKC, JAKMIP1, JARID2, JCAD, JPH3, JSRP1, KBTBD4, KCNA6, KCND3, KCNJ11, KCNJ6, KCNK5, KCTD1, KCTD10, KCTD11, KCTD15, KCTD17, KCTD21, KDM4A, KEAP1, KEL, KIAA0319L, KIAA0513, KIF2C, KIFC3, KLHDC8A, KLHDC9, KMT5A, KPNA2, KREMEN2, KRT80, KRT85, KRT86, KSR1, KSR2, L1CAM, LAMP1, LASP1, LATS2, LCT, LDB3, LDLRAD3, LGALS3, LGI2, LHX5, LIF, LIMS2, LOC728392, LPXN, LRP4, LRRC1, LRRC20, LRRC41, LRRC61, LTA, LURAP1, LYN, LYPLA2, MACROH2A1, MAF, MAFG, MAGEF1, MAGEH1, MAP1LC3A, MAP2K2, MAP2K3, MAP6D1, MAP7, MAPK12, MAPK3, MAPKAP1, MAPKAPK2, MAPKAPK3, MAPRE2, MAPRE3, MARCHF2, MAST2, MBOAT7, MCCC2, MEAF6, MED20, MED9, MEIG1, METRN, METRNL, METTL25B, METTL2A, MEX3B, MFSD2A, MGAT4B, MICAL3, MIEF2, MKRN1, MLYCD, MMP17, MPC2, MPST, MPV17L2, MPZL1, MREG, MRPL51, MSRB1, MTCH2, MTHFS, MTMR1, MTUS2, MXD4, MYBL2, MYCN, MYL6B, MYO10, MYO1D, MYO1E, MYO7A, NAALADL1, NAB2, NABP2, NACC1, NADK, NALF2, NAP1L4, NAT16, NBPF4, NCKAP1L, NCR3LG1, NDN, NDRG3, NDUFB1, NDUFB2, NECAB3, NEU3, NF2, NFATC1, NFKB1, NFKBIB, NFKBID, NFKBIE, NFKBIL1, NHERF1, NICOL1, NKX2-2, NKX2-8, NMU, NOCT, NOS1, NOTUM, NPB, NPEPPS, NPW, NR1H3, NRBP1, NRGN, NRIP2, NRSN2, NSD2, NTRK3, NUAK1, NUDT18, NUDT3, NXPH3, ODF1, OGDH, ORAI3, ORMDL2, ORMDL3, OSBP2, OSBPL5, OTUD7B, OVOL1, P2RY11, P3H2, PAGE5, PARD3, PARK7, PARP1, PARS2, PBX3, PC, PCBD1, PCTP, PCYT2, PDCD1, PDCD6, PDE3A, PDE6D, PDHA1, PDIA4, PDIA6, PDLIM7, PDXDC1, PDXK, PDZD11, PEA15, PEX11B, PFKFB3, PFKL, PGAM1, PGM1, PHC2, PHF13, PHF19, PHF21A, PHLDA3, PHPT1, PHYKPL, PI4K2A, PIAS4, PIF1, PIGU, PIK3R3, PIP4P2, PITPNA, PITPNC1, PKM, PKP1, PLA2G1B, PLEKHO2, PLIN3, PLK1, PLOD1, PLPP2, PLXNA2, PMVK, PNPLA3, PNPLA5, POC1A, PODXL, POLA2, PON1, PON3, POP5, POU2AF1, POU3F1, PPFIA4, PPM1M, PPME1, PPP1CC, PPP1R13B, PPP1R14C, PPP1R16B, PPP2R2C, PPP2R5B, PPP4R1, PRAME, PRDM8, PRDX1, PRF1, PRKCH, PRKCQ, PRKCZ, PRKRA, PRNP, PRRG4, PRRX2, PRSS55, PSEN2, PSMD11, PSMD2, PSMG1, PSPH, PSTPIP1, PTCH1, PTPN7, PTPRJ, PTPRN2, PTTG1, PUDP, PVALB, PVR, PXMP2, QNG1, QPRT, QSOX2, RAB11B, RAB11FIP1, RAB15, RAB26, RAB37, RAB3D, RAB5B, RAB8A, RAB9A, RAC2, RAI2, RALGDS, RAMAC, RANGAP1, RAP1GAP, RARRES2, RASGRF1, RBBP7, RBM4B, RCC2, REEP2, RELB, REPIN1, RFC5, RFWD3, RFX5, RGS4, RHBDD2, RHBDD3, RHBDL3, RHEB, RHOC, RIBC2, RILPL2, RIMS1, RIMS4, RMND5B, RND1, RNF121, RNF135, RNF207, RNF5, RNPS1, ROMO1, RPA1, RPH3A, RPL39L, RSPO4, RTKN, RTL6, RUMY4, RUNDC1, S100A1, S100A13, S1PR2, S1PR3, SACK1G, SAMD11, SAYSD1, SBK3, SCCPDH, SCD, SCGB3A1, SDC4, SEC11A, SEC11C, SEC14L2, SEC24C, SEL1L3, SELENOT, SELENOW, SERINC2, SERP2, SERPINB8, SESN2, SEZ6L2, SFXN1, SFXN5, SGSM1, SH2B2, SH3RF2, SH3RF3, SHANK1, SHE, SIAH2, SIGLEC10, SIGLEC9, SIL1, SIRPG, SLC13A5, SLC1A4, SLC24A3, SLC25A13, SLC29A1, SLC29A3, SLC30A3, SLC31A2, SLC39A11, SLC43A2, SLC43A3, SLC47A2, SLC52A2, SLC60A1, SLC66A1, SLC6A6, SLC71A2, SLC7A10, SLC7A5, SLC9A9, SLCO5A1, SMAD6, SMCO4, SMPD3, SMUG1, SMYD3, SNAP47, SNX11, SNX24, SP140, SP5, SPATA20, SPATA31H1, SPATA46, SPATS2L, SPCS1, SPECC1, SPIDR, SPINDOC, SPINT2, SPR, SPRED2, SPSB1, SQLE, SRD5A1, SREBF2, SRGN, SRRD, SRSF9, SSBP3, SSH3, SSTR3, ST8SIA1, STAG3, STAMBP, STARD3NL, STK32B, STK39, STT3A, STX11, STYXL1, SUFU, SUPT4H1, SURF4, SUSD6, SV2C, SWSAP1, SYDE1, SYT11, TAF1L, TAOK2, TARP, TAX1BP3, TBC1D22B, TBC1D2B, TBC1D30, TCF20, TCN2, TEAD4, TENT5C, TERF2IP, TERT, TFCP2L1, TFDP2, TFE3, TFIP11, TGM2, THADA, THNSL2, TIAM1, TIAM2, TIFA, TIMELESS, TK2, TKFC, TLCD3A, TLE3, TLN2, TLR9, TLX2, TM2D3, TMCC2, TMEM107, TMEM158, TMEM171, TMEM205, TMEM216, TMEM218, TMEM234, TMEM38A, TMEM53, TMEM9B, TNFRSF11B, TNFRSF18, TNFRSF1B, TNFRSF4, TNFSF14, TNFSF8, TNIP1, TNR, TOB2, TOM1, TOMM34, TOX, TOX2, TOX4, TP73, TPCN1, TPD52L1, TPGS2, TPI1, TPP1, TPST2, TPX2, TRAF1, TRAF3, TRAF3IP2, TRAF7, TRAFD1, TRAK1, TRERF1, TRIM21, TRIM26, TRIM31, TRIM32, TRIM68, TRIM8, TRPV3, TRRAP, TSEN34, TSPAN1, TSPAN31, TSPAN5, TSPAN9, TSPYL5, TSSK1B, TST, TTC24, TTC38, TTI1, TTL, TTPAL, TUBA8, TUSC2, TXLNA, TXNDC11, UBA1, UBE2E3, UBE2H, UBFD1, UBR7, UBTF, UCHL1, UCK2, UCP2, UQCRC2, USB1, USP22, USP4, VANGL1, VCP, VDAC1, VEGFA, VGLL4, VIPAS39, VIPR2, VKORC1L1, VLDLR, VOPP1, VPS18, VPS25, VWA5A, WBP1, WBP1L, WDR83OS, WIPI1, WNT10A, WNT5B, WNT9A, WSB2, WWP2, XBP1, XKR7, XPNPEP1, XRCC1, XXYLT1, YBEY, YBX2, YEATS2, YPEL1, YPEL3, ZBTB47, ZC3H12A, ZCCHC24, ZDHHC24, ZER1, ZFAND3, ZFAT, ZFPM1, ZFYVE1, ZHX2, ZMAT2, ZNF282, ZNF319, ZNF34, ZNF423, ZNF536, ZNF580, ZNF584, ZNF691, ZNF697, ZNF703, ZNF726, ZNF77, ZNF775, ZNFX1, ZNRF1, ZNRF3, ZSCAN9, ZSWIM8

Column: JEM_20230002_TableS1.xlsx-DEG-gene
Caption: S1 B. Upon analysis of the top differentially expressed genes (Fig. S1 C and **Table S1**)  shows differentially expressed genes between human macrophage clusters (scRNA-seq)  Click here for additional data file
Genes (931): ABCA1, ABCC3, ABHD12, ABI3, ABRACL, ACOT7, ACOX1, ACP2, ACP5, ACSL1, ACTB, ACTN1, ACTR3, ADA, ADA2, ADAM19, ADAM28, ADAM8, ADAMDEC1, ADAP2, ADI1, ADIPOR1, AK2, AKR1A1, AKR1B1, ALDH2, ALDOA, ALG5, ALOX5, ALOX5AP, AMPD3, ANAPC11, ANP32E, ANXA1, ANXA2, ANXA6, AOAH, AP1B1, AP1S2, AP2M1, AP2S1, APBB1IP, APEX1, APMAP, APOC1, APOE, ARF1, ARHGAP18, ARHGDIB, ARID5A, ARL2, ARL4C, ARL5A, ARL6IP1, ARL6IP5, ARLN, ARPC1B, ARPC2, ARPC4, ASAH1, ASMTL, ATOX1, ATP13A2, ATP2C1, ATP5F1B, ATP5IF1, ATP5MC2, ATP5MC3, ATP5MF, ATP5PF, ATP6AP1, ATP6AP2, ATP6V0B, ATP6V0E1, ATP6V1F, ATRAID, AXL, BATF, BCAP31, BCL2A1, BEST1, BID, BIN2, BIRC3, BLOC1S1, BMP2K, BOLA3, BSG, BST2, BTF3, BTG1, BUD31, C1QA, C1QB, C1QC, C1orf21, C1orf54, C1orf56, C3AR1, CALHM6, CALM1, CALM2, CALR, CALU, CANX, CAPG, CAPZA1, CAPZA2, CAPZB, CARD16, CCDC47, CCDC85B, CCL19, CCL3, CCL3L3, CCL4, CCL4L2, CCND1, CCND3, CCR1, CD14, CD151, CD164, CD300A, CD300E, CD300LF, CD4, CD40, CD44, CD47, CD48, CD52, CD63, CD68, CD74, CD81, CD83, CD9, CD99, CDC42, CDC42SE1, CDC50A, CDK2AP2, CEBPB, CEBPD, CFL1, CFLAR, CFP, CHCHD1, CHD9, CHMP5, CIB1, CISD2, CISD3, CKLF, CKS1B, CLDND1, CLEC10A, CLEC4E, CLPP, CLPTM1, CLTA, CMKLR1, CMTM6, CNDP2, CNPY2, COL6A1, COL6A2, COLGALT1, COMMD4, COMMD6, COMT, COPS9, CORO1B, CORO1C, COX5A, COX6A1, COX6C, COX8A, COXFA4, COXFA4L3, CPVL, CREG1, CRELD2, CRIP1, CSF1R, CSK, CSRP1, CST3, CST7, CSTB, CTNNB1, CTNND1, CTSA, CTSB, CTSC, CTSD, CTSH, CTSL, CTSS, CTSZ, CUTA, CXCL2, CXCL8, CXCR4, CYB561A3, CYB5A, CYBA, CYBB, CYBC1, CYC1, CYFIP1, CYRIA, CYRIB, DAB2, DAD1, DBI, DBNL, DCTPP1, DCXR, DDAH2, DDIT4, DDOST, DDRGK1, DEGS1, DENND3, DHRS7, DHRSX, DNAJC3, DNASE1L3, DNASE2, DNPH1, DPP7, DPP9, DRAM1, DUSP1, DUSP2, DUSP6, DUT, DYNLL1, EBI3, EBP, ECH1, ECHS1, EEF1A1, EEF1B2, EEF1D, EEF2, EFHD2, EHD1, EHD4, EIF1, EIF3E, EIF3F, EIF3L, EMC10, EMC4, EMC7, EML4, EMP3, ENO1, ENPP2, ENSA, EPB41L2, EPN1, EREG, ERGIC3, ERLEC1, ERP29, ETFB, ETV5, EZR, FABP5, FADS1, FAM107B, FAU, FBXO6, FCER1G, FCGBP, FCGRT, FCN1, FDPS, FDX1, FGR, FKBP2, FLNA, FOSB, FOXP1, FPR1, FRMD4A, FRMD4B, FTH1, FTL, FUCA1, FUCA2, FYB1, G0S2, G3BP1, GAA, GADD45B, GALNT1, GAS2L1, GATM, GBP1, GBP2, GHRL, GIMAP1, GINM1, GK, GLUL, GM2A, GNAS, GNPDA1, GOLIM4, GPR183, GPR34, GPR35, GPX1, GRAMD1A, GRN, GSDMD, GSN, GSTM4, GSTP1, GUSB, H2AJ, H2AZ1, H2AZ2, H3-3A, H4C3, HAVCR2, HCK, HCST, HDDC2, HERPUD1, HEXA, HEXB, HINT1, HINT2, HLA-DMA, HLA-DMB, HLA-DPA1, HLA-DPB1, HLA-DQA1, HLA-DQA2, HLA-DQB1, HLA-DQB2, HLA-DRA, HLA-DRB1, HLA-DRB5, HMGA1, HMGB1, HMGB2, HMGN1, HMGN2, HMGN3, HMOX1, HNRNPA1, HNRNPAB, HS3ST1, HSP90AA1, HSP90B1, HSPA5, HSPD1, HSPE1, HVCN1, HYOU1, IDH2, IDO1, IER3, IER3IP1, IFI27L2, IFI30, IFITM10, IFITM2, IFITM3, IFNGR1, IGF2R, IL17RA, IL18, IL1B, IL1RN, IL21R, IL22RA2, IL2RG, IL4I1, IL7R, IMP3, IRAK3, IRF8, ISCU, ISG15, ISOC2, ITGAV, ITGAX, ITGB2, ITGB7, ITM2B, ITM2C, JAML, JPT1, JUNB, KCNK6, KCNMB1, KDELR2, KIF5B, KLF4, KRTCAP2, KTN1, KYNU, LACC1, LAGE3, LAIR1, LAMP1, LAMP2, LAMP3, LAMTOR1, LAMTOR2, LAPTM5, LBR, LCP1, LDHB, LGALS1, LGALS2, LGALS3, LGALS9, LGMN, LILRA1, LILRA5, LILRB1, LILRB2, LILRB4, LIMA1, LIMS1, LIPA, LITAF, LMAN2, LMNA, LMO4, LPAR6, LPCAT1, LRPAP1, LSM3, LST1, LTA4H, LTB, LTBR, LY96, LYN, LYST, LYZ, MAFB, MANF, MAP1LC3A, MAP2K1, MARCHF1, MARCKS, MCM5, MCOLN1, MDH1, MERTK, MESD, MFSD1, MGAT1, MGLL, MGMT, MGST2, MGST3, MICOS10, MKNK1, MLEC, MMADHC, MMP12, MMP14, MMP9, MNDA, MPC1, MPC2, MRPL34, MRPL51, MRPL52, MRPS16, MRPS18C, MRPS34, MS4A4A, MS4A6A, MS4A7, MT-ND5, MT1E, MT1X, MT2A, MTCH1, MTDH, MTLN, MYDGF, MYL12A, MYL6, MYO1G, MZT2A, MZT2B, NAA10, NAA38, NACA, NADK, NAIP, NAMPT, NAPRT, NASP, NBDY, NBEAL1, NCF4, NCK1, NCKAP1L, NCOA4, NDFIP1, NDRG2, NDUFA12, NDUFA13, NDUFA2, NDUFA3, NDUFA6, NDUFA8, NDUFB10, NDUFB2, NDUFB3, NDUFB7, NDUFB8, NDUFB9, NDUFC2, NDUFS3, NDUFS5, NDUFS7, NDUFV1, NECAP2, NECTIN2, NENF, NEU1, NFE2L1, NFKB1, NFKBIA, NFKBIZ, NHLRC3, NICOL1, NIN, NINJ1, NINJ2, NISCH, NKG7, NOP10, NOP53, NPC2, NPL, NQO2, NR1H3, NR4A2, NRG1, NTAN1, NUCB1, NUCKS1, NUDT1, NUDT14, OLFML2B, OSTC, OSTF1, OXA1L, P2RX4, P2RY13, P4HB, PABPC1, PABPC4, PARK7, PARP1, PCBD1, PDIA3, PDIA4, PDIA6, PEA15, PEBP1, PELI1, PFDN2, PFN1, PGAM1, PGK1, PGLS, PHLDA2, PIGT, PIK3AP1, PILRA, PIM3, PIN1, PKIB, PLA2G7, PLAC8, PLAU, PLAUR, PLBD2, PLD3, PLEK, PLGRKT, PLP2, PLXND1, PMAIP1, PMP22, PMVK, PNKD, PNRC1, POLR2G, POLR2L, POU2F2, PPIA, PPIB, PPIF, PPM1N, PPP1CA, PRDX1, PRDX5, PRKCA, PRKCD, PRMT1, PRMT9, PRPF38B, PRRC2C, PSAP, PSENEN, PSMA3, PSMB2, PSMB3, PSMC5, PTGIR, PTMS, PTPN1, PTPRC, PTTG1IP, PYCARD, RAB10, RAB13, RAB1A, RAB20, RAB31, RAB5IF, RABAC1, RAC1, RACK1, RALGDS, RANBP1, RAP1A, RAP1B, RAP2B, RASSF2, RB1, RBBP7, RBM47, RBX1, REEP5, REL, RENBP, REPIN1, RER1, REX1BD, RGS1, RGS10, RGS12, RGS19, RGS2, RHOG, RHOH, RILPL2, RIPOR2, RNASE2, RNASE6, RNASET2, RNF130, RNF144B, RNF145, RNF149, RPA3, RPL10, RPL10A, RPL11, RPL12, RPL13, RPL13A, RPL14, RPL15, RPL17, RPL18, RPL18A, RPL19, RPL21, RPL22, RPL23, RPL23A, RPL24, RPL26, RPL26L1, RPL27, RPL27A, RPL28, RPL29, RPL3, RPL30, RPL31, RPL32, RPL34, RPL35, RPL35A, RPL36, RPL36A, RPL37, RPL37A, RPL38, RPL39, RPL4, RPL41, RPL5, RPL6, RPL7, RPL7A, RPL8, RPL9, RPLP0, RPLP2, RPN2, RPS10, RPS11, RPS12, RPS13, RPS14, RPS15, RPS15A, RPS16, RPS17, RPS18, RPS19, RPS19BP1, RPS2, RPS20, RPS21, RPS23, RPS24, RPS25, RPS26, RPS27, RPS27A, RPS28, RPS29, RPS3, RPS3A, RPS4X, RPS5, RPS6, RPS7, RPS8, RPS9, RPSA, RRBP1, RSU1, RTN4, RUNX3, S100A10, S100A11, S100A12, S100A4, S100A6, S100A8, S100A9, S100B, SAMHD1, SAR1A, SASH3, SAT1, SCAMP2, SCAND1, SCARB2, SCP2, SCPEP1, SDC4, SDCBP, SDF2L1, SDF4, SDHB, SDHC, SDHD, SEC11C, SELENOS, SELENOW, SERPINA1, SERPINB1, SERPINB9, SERPINF1, SFT2D1, SGPL1, SH3BGRL3, SIGLEC12, SIRPA, SLAMF7, SLAMF8, SLC16A3, SLC20A1, SLC25A1, SLC25A5, SLC25A6, SLC2A6, SLC39A8, SLC3A2, SLC43A2, SLC43A3, SLC7A7, SLCO2B1, SLIRP, SMCO4, SMIM15, SMIM30, SNAP29, SNRNP25, SNRPC, SNX10, SNX20, SOD1, SOD2, SPATS2L, SPCS2, SPCS3, SPI1, SPIB, SPINT1, SPINT2, SPPL2A, SPRED1, SRGN, SRP19, SSR2, ST14, ST8SIA4, STAB1, STMN1, STXBP2, SUB1, SUMF2, SUMO3, SURF4, SVIP, SYNGR2, TALDO1, TBC1D4, TCF4, TCOF1, TECR, TEX264, TFEC, TFPT, TFRC, TGFBI, TIMM10, TIMM8B, TIMP1, TIMP2, TLR4, TM6SF1, TM9SF2, TMBIM6, TMC6, TMCO1, TMED10, TMED2, TMED3, TMED4, TMED9, TMEM119, TMEM138, TMEM14B, TMEM14C, TMEM163, TMEM176A, TMEM176B, TMEM230, TMEM50A, TMEM59, TNFAIP2, TNFAIP3, TNFAIP8, TNFRSF1A, TNFRSF1B, TNFRSF21, TNFRSF9, TNFSF12, TNIP1, TNIP3, TOMM40, TOP1, TOR3A, TPI1, TRAPPC1, TSPAN4, TSPO, TTYH3, TUBA1B, TUBA1C, TUBB, TUBB4B, TXNDC12, TXNIP, TYMP, UBB, UBE2E2, UBXN4, UQCC5, UQCR10, UQCRFS1, UQCRQ, VAMP8, VCAN, VCP, VEGFA, VIM, VKORC1, VMA22, WARS1, WBP2, WIPF1, WTAP, YBX3, YIF1A, YIPF3, YWHAE, YWHAH, ZDHHC12, ZDHHC24, ZEB2, ZFP36, ZFP36L2
